Paper: PMC8266860
Gene lists read by software from the paper's tables and supplementary files (Rummagene). Names were converted to human gene symbols, whatever the organism studied; row order is not kept.

Column: 41598_2021_93705_MOESM1_ESM.docx-1-Cytokine_concentration_pg_ml_log2; 41598_2021_93705_MOESM1_ESM.docx-2-Cytokine_concentration_pg_ml_log2; 41598_2021_93705_MOESM1_ESM.docx-4-Cytokine_concentration_pg_ml_log2; 41598_2021_93705_MOESM1_ESM.docx-5-Cytokine_concentration_pg_ml_log2; 41598_2021_93705_MOESM1_ESM.docx-7-Cytokine_concentration_pg_ml_log2; and 2 more
Caption: suspension immunoassays comparing early and late timepoints were similar (p > 0.05; Supplementary Table **1**)  Supplementary Information
Genes (20): BDNF CCL2 CCL5 CXCL10 EGF HGF IFNG IL10 IL13 IL15 IL17A IL18 IL27 IL4 IL6 IL7 KITLG LIF TNF VEGFD

Column: 41598_2021_93705_MOESM1_ESM.docx-6-OI
Caption: suspension immunoassays comparing early and late timepoints were similar (p > 0.05; Supplementary Table **1**)  Supplementary Information
Genes (5): CCL2 CXCL10 IL10 IL6 LIF
